Paper: PMC6738113 (part 8 of 9)
Gene lists read by software from the paper's tables and supplementary files (Rummagene). Names were converted to human gene symbols, whatever the organism studied; row order is not kept.

Column: 41416_2019_477_MOESM10_ESM.xlsx-HKE-0-30-Symbol
Caption: peaked between 30 and 60 min following stimulation (Fig. 4a, b and Supplementary Table **8**)  Supplementary Table 8
Genes (1604): TOP6BL, POLN, RRM2B, CDC42EP1, NOVA2, KANSL1L, PPP1R11, FOXK2, RSPO4, TRAF7, NFIX, ENTREP3, SNAI1, LRRC69, MMP28, LIG4, CLEC18C, CHKB, MFSD11, TAF6, CCPG1, DUSP2, FBXL16, NGFR, TMEM234, C8orf76, BAG6, HS2ST1, IL12A, BBLN, SYT8, KCNF1, ZNF483, LSM5, RITA1, GIT1, MRPL53, POLR2A, SLC27A3, NPW, CLEC18A, MUC13, PRRT2, ZBTB6, NXPH4, PIBF1, MT-ND4L, TNPO1, TAS2R3, LHX2, NDUFA13, LRRC39, TECR, MMP24OS, NAIP, TMUB1, BRD4, SAMD11, CDK16, SRP19, FOSB, SLC2A4RG, PPP1R3D, GCNA, ADGRL1, LRFN3, HOXB8, U2AF1L4, SUCLA2, KPNA5, RPS26, ZNF648, FARSA, PHC1, GSTM1, POTEI, CREBBP, ZNF575, RTBDN, HECTD3, MDFI, ATP5F1E, HSF1, WDR72, RUNX3, GATA6, LNPEP, DUSP8, TMEM267, SPACDR, ARMC5, ADRM1, PPP1R13L, GPC1, INTS1, TMEM52, SNX13, GATA3, LIAT1, KLK1, SERPINI1, RASGEF1C, SSNA1, REEP6, ANKDD1A, HERC4, MBOAT7, HR, PRICKLE4, ZNF678, LYSMD1, FAM222B, CLN8, SRRM2, GPHRB, PSMA2, YBX3, RSRP1, TONSL, RSPO1, CRLF1, ELF5, RBM7, PIGF, KIAA1586, TNS4, RPL18A, ZNF283, CABIN1, SLC38A3, WHRN, HYAL3, HGH1, CAPN5, MAGOHB, UBR1, CSRNP1, RPAIN, COL6A2, FTH1, NAE1, SYNGR3, NAT16, TOB2, PSMF1, KCTD13, GPR153, NEK7, POLR2M, EIF4A1, LSR, MT-ATP8, SLC25A22, UTP6, MIDN, CHCHD7, SUV39H1, CBX4, WASF1, MRPL38, ANKRD11, PRR7, CENPK, ZNF668, TMEM115, RERE, MED30, ZNF777, RBM38, SP5, TMEM14A, CRACR2B, PTCD3, ZBTB26, PRR11, NUMBL, USB1, STIMATE, CDX2, FANCL, SLC25A23, KRTAP4-12, PCDH19, PCDH1, BAHCC1, WASHC4, METTL26, SECTM1, PSEN2, RTN4RL1, ZNF599, MMEL1, ZNF780B, CASKIN2, ARL5A, PRRT1, ZNF580, TFR2, MOSMO, SMAGP, RBM10, IER5L, KCTD7, PIP5K1C, IQSEC2, CFAP157, SRF, UBL7, KRTAP2-2, CCDC107, ZNF347, ABCD1, GSTA4, SDC3, RAVER1, CEP295NL, PIGT, GCA, PRDM16, TMEM11, MOSPD3, RTL8A, RMDN2, C2orf81, NADK2, EAF2, PLTP, MIGA1, KLF10, PIGN, FAM89A, ABCC9, GJB3, SETD1B, COL17A1, SBNO2, DUSP7, SMPD4, NFATC1, CLK1, EPHB6, DDX60, RHBDD2, SH3BGRL3, MYD88, TNFSF12, OSGIN1, NELFA, SAMD4B, PTPN18, CHAF1B, KDELR1, CLIP3, EOMES, TMEM201, PIAS4, LYRM7, WNK4, TICAM1, PALM, ZNF302, ULK4, UBXN8, RPS12, DAG1, DPY19L3, CMIP, NOP53, SBK1, SYN2, MED27, NPIPA8, PPP1R18, TTYH3, MAGEA6, DYNLT2, TROAP, ZNF117, CITED2, PDIK1L, ARAF, UBE2L3, GRIN3B, PRMT2IP, PCBD1, VWA7, ZNF414, RPS29, EMC2, LMBRD2, C19orf53, ARHGAP33, ZNF234, ERCC5, FRK, ROBO3, C1QL1, KRIT1, TSC22D4, FLOT1, FOXH1, ZMAT5, KATNB1, NDUFS8, GNA11, MTBP, EIF5AL1, PPM1K, FSCN1, MT-CO3, SGTA, POMP, GABRD, G2E3, LY6E, TNXB, ARHGDIB, CALCRL, EFHD1, ADAM32, TMEM151A, MYADM, LRFN4, CNFN, VWA5B2, XPO1, UBE2C, ZNF417, DOP1A, EEF1E1, DLX2, TICRR, ZNF519, NUDCD2, MUC20, RPL28, SRRM1, MDC1, PDK2, ERO1B, CHURC1, TRMT11, SHISA8, B9D2, INPP5J, ESAM, AGL, PCDHGA10, TGFB1I1, HOXA3, N4BP2L2, NGRN, CORIN, TIA1, TMEM63B, TRIM6, RNASEK, S100A13, C12orf60, PPP1CB, GLMN, CKMT1B, FBXW5, TRMT13, PLBD2, RDH16, ACYP1, PDE4A, GOLGA6L4, RNF208, MBD4, ZBTB7C, ZNF613, FBLN7, CAVIN4, SP110, FPGT, TMEM116, TLX3, HOXB13, MRPS2, UNC50, MED19, GAR1, FOXJ2, CARM1, MED16, SLF1, TAS2R5, APH1B, MUC3A, ZNF527, CLPTM1, RPL26L1, OCEL1, USP2, BHLHA15, CIZ1, HNRNPA3, ACTR6, ACVR1C, RIF1, MAGED1, MEN1, SORBS3, TRAF5, ETNK2, MT2A, OR51B2, H2BC15, DMTN, CXCL16, MKRN2OS, TUBA1B, MATR3, TUBD1, SPRED2, RNF126, PTPN23, ELFN1, GRIN2D, WDPCP, TMEM92, FAM171A2, RPUSD1, UBE3D, PSMD9, ETNK1, GAPDH, CCN1, MAP7D1, MAST3, SULT1C2, FBXO30, BAG3, MT-ND6, SELENOM, SNAPC2, CSNK2B, CCNK, IRF7, SHISA9, PPRC1, TAF4, AMY2B, RBM12B, SULT1A4, TMEM59L, POM121, FAM131C, MEI1, FRS3, REXO1, MRPL33, CLK4, PHF12, IFITM3, H2AC11, ADGRV1, NSMF, CYP2D6, TGFBR3L, LTBR, VAMP4, CIB2, GGH, EIF5A2, NHLRC3, DUSP1, NR1D1, MCOLN3, RAET1E, TMEM106A, PHLDA2, DNAI1, PKMYT1, RAB5C, NPRL3, TPX2, ZNF518A, ABTB2, BCL6, CST3, FAM241A, ZNF487, HOXA7, TOMM34, CHPF, SSTR5, ANGEL2, FBXO8, ERCC1, SLC12A7, RIT1, ZMIZ2, IRF2BPL, CLEC11A, CDHR3, DLX4, ZNF548, PUS7L, CIMAP1B, TCEA2, SPINT1, DNAH14, EEFSEC, SLC7A5, ZDHHC8, TARDBP, GATAD2A, MRGPRF, FCHO1, RPS6KA5, KLHL33, TP73, POM121C, FGF5, CLHC1, NCOA6, POLD2, ZSWIM1, ZNF721, SHB, CHAMP1, OGDH, IL22RA1, GPSM3, HBG2, LIPE, CAPZB, ALOXE3, FNDC10, IL1RAPL1, LCORL, ECHDC1, PTMS, PSMD8, MARK2, GSN, PAX2, RECQL, DCPH1, ZFPL1, FAM47E, RAI1, UBALD1, DPP7, BCKDK, NMNAT1, HHLA1, CCDC74B, PORCN, COMMD10, SCAI, ABHD3, CCDC86, SLC35A3, GIN1, PXN, NTSR1, DPH6, MT-ND1, GRINA, APOBEC3A, DNMT1, DCP2, RRS1, UBC, MT1X, RAB3IL1, MTSS2, HNRNPUL1, LSM11, TMC1, NOS3, LAD1, SANBR, ID1, CHRM4, CNOT3, ZNF672, PSMA3, COL1A1, H4C15, LSMEM1, H2AX, POMGNT2, LYPD3, TRIM8, CIC, NPHP3, DACT3, SNX10, ZNF573, IRF2BP1, SHISA5, CETN3, PTAR1, NDUFAF5, SHKBP1, NCOR2, RNPEPL1, SF3A1, RARA, RPRD2, METTL18, OBSL1, CDA, SNRPG, NMB, IQSEC1, ZNF695, ALDOA, EID3, MAP3K11, MRPL46, TSEN2, JUP, RAC3, CDC50A, UPB1, SGPP1, ENOSF1, PHLDB3, SAMD1, NHERF2, CFAP70, JUN, ZNF574, RAB7A, CCNP, CASD1, WNK2, ACTN4, C3orf52, SF3B4, ART5, CLPB, TMEM60, GUCY1A2, GAS2L1, MFSD8, ERG28, RIN1, TSKU, GABRE, SPACA6, RABGGTA, FAM110A, KCNQ4, R3HDM1, GTF2H2, POLR2F, ASTN2, NUP62, ERF, KLF2, PAF1, CA8, CCDC144A, FGFRL1, GATA2, TRNT1, C1D, MTG1, RBM4, EED, ZNF213, G6PC3, LTN1, CDC14A, PLP2, SETD1A, SH3BP1, MTHFD2L, NBPF20, PLEKHB1, PYM1, TCF7L1, PMFBP1, FOXL2NB, ZC3H18, SUGT1, MRPL37, HELB, DNAAF3, AP4B1, GLS, FOXD4L1, VGF, RPS15, YIPF4, OGFR, VMP1, PIM3, NHEJ1, GORASP2, MIF, TBC1D32, ZC3H4, IER2, NEURL1, HTR6, AAMDC, FAM222A, RAB18, SLC39A4, EFCAB3, APLP1, ST7L, RNF214, GLI2, SWSAP1, MLLT1, CCDC180, VASN, DTX2, CAVIN3, CEP43, MRTFA, SCRN3, NRGN, TEX30, PHF21A, PEDS1, NUCB1, CD55, RHOB, GAA, TMEM45A, NNT, MAMDC4, PML, NKD2, MPV17L2, LPAR5, ROGDI, DVL3, PACS1, LCN2, DNAJC4, GNRH1, CALHM2, PIGU, PLA2R1, SEZ6L2, TAS2R4, HID1, SLC9A4, ZNF362, FBRSL1, SERPINA1, UBE2W, UBA7, SIRPB1, SMTN, IFI6, IGFBP5, UBE2F, PLPPR2, SFN, ATN1, CAMSAP3, CACNA1H, PI15, PRTN3, ZBED5, CRTC2, PPP1R3E, BCL3, FAR1, AHDC1, CD47, TESK1, EMC6, C4orf33, SIPA1L3, ZYX, ZFYVE16, MED25, KCND1, PNPLA2, CBFA2T3, ZNF594, ZNF805, TUBG1, DAGLA, EFNB1, TRAPPC2, WIZ, ABCA5, EPN3, GYS1, TXNDC17, LRIG2, UBALD2, POLD4, THAP6, SAP130, LAMP3, MT-ATP6, RSAD2, KATNBL1, MIEN1, HSD11B2, ZNF230, MAP1A, WNT10A, PPDPF, SOX9, PRKG2, CYB5R3, DEPP1, ZNF649, NDUFAF7, UBE2B, TMEM139, SUSD2, ZNF222, PITPNM1, PEMT, LTBP3, ZNF770, KMT2D, FIBCD1, MYPOP, MSANTD1, MLF2, NPIPB4, MAZ, GLDN, TTC14, MON1A, ALG10B, C6orf136, ZMYM6, FEZ2, DENND1B, TTC39B, SUPT6H, SF3A2, C11orf24, HCFC1, CLDN3, ASF1A, TOB1, SLX1A, EDRF1, ZC3HAV1L, SH2D2A, C1orf159, CCDC126, SPHK1, UQCRQ, SHISA4, ZNF628, COL9A3, OTUB1, SNX16, MDK, DPF2, CMC2, ZNF410, CATSPERB, RHOF, ODR4, CAPNS1, B3GLCT, BTF3, FOXP4, CAPN15, PCMTD1, HSPB1, ZNF865, PGAM4, CHRNA10, DNAJC24, RO60, HCFC1R1, LAG3, EPN1, C5orf63, HMG20B, ZNF296, LGALS3BP, VARS1, BRF2, TMEM161B, SLCO1B3, ZBTB17, AUP1, TSPAN18, NR4A1, TM9SF3, GPLD1, NPIPB11, ANGPTL4, NUF2, LGALS9, GNG13, EPS8L3, MUC12, KIAA2013, CLEC2D, KBTBD3, DCP1B, TAB2, UBAP2L, ZFP14, CDK2AP2, MZT1, STPG4, CCDC102A, TAF3, ZBTB45, ALKBH8, GARIN5A, JHY, CYP2S1, MUC16, B4GALNT1, KDM6B, PIDD1, CBX3, SERPING1, IMMP2L, KRTAP2-3, MTERF3, UBTD1, CDH8, ATOSA, ATPSCKMT, FOSL1, TAPBP, EPHB2, GEMIN2, PLXNB2, GPCPD1, RAC2, TCF7, MRPL4, MKNK2, ABCB6, COMMD6, NDUFB8, L3MBTL1, FOXM1, MT-ND4, KLK6, BCAR1, MTCP1, ZNF780A, ARHGEF10, SLC67A2, TSLIG1, AGPAT1, YIF1A, FNTA, TMC8, BRSK2, COX6A1, MFAP2, FAM117A, LENG9, RFXAP, FLYWCH2, LIMS2, TRIM23, CRAT, ZNF319, MYH14, TRIM52, IL15RA, ZNF655, OST4, SYNGAP1, H2BC26, CNOT4, WBP2, SMARCC2, SELENON, B4GALT2, WBP11, PWWP3B, IGFBP2, TIMP1, SCN3B, ADGRB2, DTWD1, NOPCHAP1, STARD4, TJP3, RNF44, PPP1R9B, EHD2, KRT19, CGB7, EIF4EBP1, NUP42, CFAP69, MT-CO2, PPAN, ZSCAN21, IMPA1, RPS6KB2, HIBCH, NDOR1, ZBTB4, TFAP2A, TNK1, CEACAM1, VPS72, BET1L, GRHL3, CNKSR1, SIX3, UFL1, TP53INP2, TMEM167A, C19orf47, RRBP1, IER3IP1, AGPAT2, FEZF1, PHF1, ACTG1, YIPF2, GPX4, SLC25A16, EPHA8, BCL9L, NYAP1, RAB3A, ACTMAP, DMAC2L, CTF1, DRAP1, IER3, BRPF3, ZNF469, MUC1, KLHL28, ZNF112, ABCA2, SMN1, TGFB1, ECE1, TMT1B, SIX5, CLPP, PITX1, ARID5A, GPI, TARBP1, H2BC11, ZNF710, INCENP, EEF1A2, JUNB, FAM135A, TRPC1, ADPRHL1, LIN7A, AP2A1, RAD54B, SF1, MAP1S, ARL6, PRSS8, PPP1R15A, NHSL3, GNAI2, FANCM, JMJD8, TUBA1C, NR4A2, VAC14, TRIR, SMIM13, AQP7, ATXN2L, TMEM135, DCAF4L1, KIF12, MBD6, CTXN1, KHSRP, DCUN1D1, DCHS1, MOB3A, MRPL12, HMGN5, SERINC2, TTLL1, CC2D1A, WDR24, PARP15, LHX6, PPP6R1, OTX1, FLCN, CACNG8, BCORL1, ZNF322, RABGEF1, OSTC, HYCC2, AXL, FA2H, SNRPA, IRS2, C2orf92, SMIM8, YY1AP1, ORC6, PRR36, CENPI, NHERF1, SSBP3, CARMIL2, ATP6V0E2, OLFM2, RAB11B, SESN3, OLFML2B, GRAMD1C, CPLX1, SULT2B1, POLR2J3, LRRIQ1, TIMP3, MTMR8, BCL9, CD226, BMI1, LRP2BP, PILRB, COL26A1, MTERF1, LASP1NB, ARHGDIA, C19orf81, GLIS2, RASGRF1, AASS, NPIPA2, TLCD5, NPIPB3, NOTCH1, HMGA1, GATM, ARID1A, SYDE2, VEGFB, MTA1, NRM, CCDC62, PFN1, SLC7A11, ZMAT1, PHF14, TRIM24, TMEM126B, C1orf50, NOL12, PTPRS, CRACDL, NAPEPLD, PDK3, TMED7, TUBA4A, MAPK7, DYNLRB1, INSIG2, BCAP29, BIRC2, OR51I1, CBLL1, EGLN2, UBE2S, ZNF121, TVP23C, FBRS, TCF3, DCUN1D4, BICRA, ATM, ZNF205, MEF2D, TMEM236, DLGAP4, DBN1, MTX3, SETD9, SLC60A2, CENPC, NINJ1, ELF4, CLU, GDI1, CABP1, FAM167B, SIGMAR1, COL6A1, MLST8, KIAA0040, ZFP36L2, SETD6, ADORA2A, TMEM168, ZBTB7A, MROH7, F8A1, SLC35E3, PPARD, TULP3, MAP2K5, SH2B2, IFT80, TOMM5, CHRAC1, MTLN, UNC5B, TXK, RANBP6, POLR2E, PGAP1, LRR1, PARD3B, GDF15, ARL8A, RTL8C, SOX13, ZFAT, MKI67, RANBP17, RGMA, PTGR2, FOS, MDH2, CEBPD, THOC1, KLC2, C6orf163, MLH3, PTCD2, ZC3H3, SCAF4, HOXA1, SLC22A13, KRT81, ETV4, TMEM51, SOWAHA, BCS1L, SAPCD1, MSN, NHLRC2, SH3GL1, AP5M1, PDLIM7, GPR179, PTBP1, C11orf68, SULT1B1, LIN7C, MINK1, AP1S2, SNAPC4, ADPRM, CDKN2A, DBNDD1, AVPI1, TAMM41, MAPK3, SLC5A3, SCNN1D, RBBP8NL, BORCS7, CRBN, VPS13A, RGS14, TMEM170B, LRFN1, ZFP36L1, CHERP, ZNF576, CKB, NKIRAS2, RELA, QRICH1, TRABD, IDH3G, SPATS2L, OR51B5, ACTN1, MT-ND5, MED15, PRCC, SLX4, PKP3, ZNF875, C1R, SYVN1, TRPM7, CLIP2, KRABD5, PLEKHG6, FBXL19, ZBED8, ACD, TUBB2B, RBPMS2, HEMK2, ZNF579, YLPM1, ALOX5, ZFPM1, KLK10, ZNF248, EGR1, COX19, PPP2R3C, ORC4, SP2, TTC34, BMAL2, SHROOM1, TRAF3IP2, GMDS, GJB5, NME2, PCGF2, PIGW, TEFM, MGAT4C, MYL9, PROSER1, ZNF467, GNG5, UPK1A, GSKIP, CAMK2N1, FASN, POGLUT1, ATXN7L2, CCNO, LMTK3, ZFP36, OAS3, GRB7, LHX4, REP15, MT-CYB, ZNF268, EEF1AKMT2, MSI1, ID3, BEAN1, KLF5, AVEN, ZNF384, DOT1L, HSPG2, CDH3, LINGO1, ZNF431, SERAC1, SPRED3, POLR2J2, CSTB, BRD2, JUND, NECTIN2, BSG, CSAG3, TCF7L2, AKAP19, ALPP, MAPK1IP1L, CD276, CXXC5, ZNF525, SPOPL, MYC, WFS1, LYSMD3, FXYD5, SMN2, GLYCTK, FSIP2, TTC32, FBXL2, TASP1, CTSD, MMP15, C18orf54, ATAD5, STX7, PTRH2, RTN4RL2, RRAS, ZNF503, LRRK1, MGRN1, NOC3L, FERRY3, TP53I11, YY2, ESCO1, CDRT4, AKT1S1, LRRC49, CRTC1, RTN4R, EGR2, FHIP2B, RAMP1, MYBL2, WNT7B, TUBB4A, BACH1, ZNF653, METTL4, GPR108, GPR3, RPE, ZNF91, CDT1, NUBPL, RHEBL1, MARK4, GMFB, CCDC30, MIF4GD, MAPRE2, MYO18A, CEP170B, CDKN1A, NR2F2, GDA, ADAMTS2, MT-ND3, TPP1, XRCC1, GFY, ZMIZ1, GXYLT1, SACM1L, SLC35F5, H4C14, C5orf24, ZNF789, SH2D3C, ARC, SRM, CEP44, KCNH2, ACSL6, UBE2K, PARD6B, C1orf35, TNRC18, UNC5A, SAXO3, PDLIM1, PRRC2A, PPP1R3F, TBC1D10A, KLHL27, HSPA1A, FGFR1OP2, KRTAP2-1, BOP1, DIPK1B, PCED1B, MT-ND2, SAXO5, GPR137C, ELMOD2, ITGB4, MRPS28, SHTN1, SACK1H, ZFAND1, ATG4C, RAD23A, PRAF2, FSD1L, ANKHD1-EIF4EBP3, FLNC, TLE3, PHTF2, IGF2, C4A, STRN4, PGLS, ST3GAL3, C6orf132, GRAMD1A, NBEAL1, INSL3, CCDC148, CSAG1, FBXO25, COL18A1, FOXRED2, AKNA, ZFP2, YBX1, MSH4, MT-CO1, BTBD8, SCX, NFIC, LMF2, MED31, RHOBTB2, FBXO46, MOB1B, CYSRT1, DYNC2H1, GSK3A, ZNF397, PLEKHG2, ZDHHC17, PCSK4, EFNA2, MAP3K6, CNN2, PTBP2, PODNL1, SMIM29, YJEFN3, CCDC124, SEC14L5, CHRNB4, NIPSNAP3A, HYKK, ADAT2, IFITM2, FAM89B, PITPNM2, HCN4, SRP9, TNS2, DENND1A, CUL5, BRWD1, WBP1, PRKACA, ONECUT3, PAK4, SNRPE, TAF10, IGIP, ODF2L, TMX1, PER1, P2RY1, ALG10, SRP14, THAP8, NDC80, SCAF1, SEPSECS, MAP4, ENO1, ACTR3C, KITLG, CAPZA2, FTL, IMPDH1, KRTAP2-4, F8A3, BANF1, IFT38, BHLHE41, PRR14, S100A11, ZNF385A, H1-0, CCDC97, CATSPER2, RUSC2, TTLL12, NPAS1, TOX2, ZFC3H1, SCOC, TMX3, SYNPO, BCAM, PRR12, GAMT, CDK5R2, ZRANB3, DEDD2, TUBB2A, TRAPPC5, EGR3, TAGLN2, TRPV1, ZNF26

Column: 41416_2019_477_MOESM10_ESM.xlsx-HKE-0-60-ID
Caption: peaked between 30 and 60 min following stimulation (Fig. 4a, b and Supplementary Table **8**)  Supplementary Table 8
Genes (1365): CYB561D1, MRPL33, HOXB5, SP2, MTERF3, CNOT3, FBXO46, INPP5J, DVL3, INPP5E, MSH4, MPV17L2, CRACR2B, DDX28, MIDEAS, FAM241A, UNC5A, H4C15, SETD1B, PIGT, SPATA2, CD276, EGR2, GSKIP, PARPBP, ALPG, CIZ1, MLH3, ZNF765, NDUFAF1, UBAP2, DYRK1B, VPS37B, PRCC, PSMF1, H1-4, TLX3, SLC29A4, PTPN23, OCEL1, HOXA3, SDC3, PLEKHB1, INCA1, SMARCC2, ACTG1, WBP2, YIF1A, SAP130, ULBP2, COL6A1, RAB7A, DDA1, ADM, RIDA, DCAF4L1, C19orf47, SMTN, TECR, QRICH1, LAMTOR5, POLR2J2, SH3BGRL3, VWA7, CMC1, MON1A, DAG1, CSPG5, DMBX1, TCF3, MDH2, CHCHD7, CDK18, BCAM, NPIPB13, GRPEL2, ZNF860, SANBR, MAN2B1, GCNA, NPIPB11, SRF, FGGY, APOBEC3A, MZT1, MUC16, PDE4C, INCENP, RASGEF1C, ANKRD37, ZYX, GLIS1, ZNF385A, FOXM1, TAS2R5, E2F1, MSANTD4, ZNF579, INSIG2, CSNK2B, ZC3H4, SIRAL1, LYSMD3, MINK1, TIMM8A, C13orf46, RIT1, PDK2, PPARD, RBIS, CACNA1H, ACD, CCNL1, SLC1A2, APPBP2, SAMD1, ZNF414, NRGN, PGAP1, OLFM2, SLC39A4, SLC10A5, GARIN5A, SHKBP1, ACTN1, CRLF1, TRIM52, ZNF593, ZFPL1, LCN2, JMJD8, HGS, TNFRSF12A, TMX3, CFAP298, PRKCG, C6orf136, FA2H, RSRP1, LHX5, DDIT4, MIF, CCDC86, ATP13A1, TGFB1, NPW, SLC5A3, TPRG1, VSIR, EIF4EBP1, NFKBIZ, MYBBP1A, DDIT4L, SF3A2, CD7, GPR35, APOL3, ADAT3, CCDC97, ZFP30, ANKDD1A, EP400, SLC7A8, MYH14, KRTAP4-12, C11orf68, ROGDI, CDK2AP2, CEP162, SLC25A45, SYT5, BEGAIN, TRHDE, LTN1, KLF2, ATF3, ZNF112, ZNF770, PRR14, RUBCNL, ZNF138, THAP6, TAF3, SCAF1, CRIP1, KIF12, KLHL27, LRCH4, ITGAE, MOSMO, NPHP3, MIB2, ATP10D, TRPV1, RBM46, MDK, ZBTB2, KIF17, TOX2, CEP131, PCMTD2, NKAIN1, RMDN1, TATDN1, STRN4, NDUFA1, CAPZA2, RPS15, ZNF687, FOSL1, MATR3, C6orf132, TTYH3, PDZD7, KLK1, SMDT1, NBEAL2, SH3GL1, KRABD4, IFITM3, PAK4, GNG5, HSPB1, MROH6, HMGN5, ZNF620, LARGE2, NAIP, CBX3, BTBD8, MT1X, NAA80, CMAS, C18orf32, TUBB4A, PGM2L1, PRPF39, PPP6R1, TCF7L1, SACM1L, SRPRA, PNPT1, DDI2, ZNF383, RPE, NAGPA, MBD6, SERPING1, FBXL19, MTA1, AK8, CRTC2, EEF1AKMT2, NHERF1, SPINT1, RIOX1, ZFP36, RBM38, ARMC5, ZBTB44, IGIP, MAP3K11, C12orf60, CYP2S1, IQCN, CEP44, GRIN1, CEACAM1, XNDC1N, H2BC11, MMP24OS, ARID5A, FEZF1, POLR2A, CASKIN2, ZNF653, ADGRB2, WIZ, BBS1, TENT5A, EEF1A2, GAS2L1, FNDC10, AGPAT1, POMP, COASY, TMEM60, C1GALT1C1, PCGF2, LAMA5, PHLDA2, DPP7, LGI3, SF1, KMT2D, RPS29, SYNPO, SLC38A3, DIPK2A, NELFA, SH3BGR, PDLIM1, ZNF816, PNPLA2, TDP2, ANKRD11, SAXO5, ZNF322, SPRED3, TUBB2B, MTBP, DUSP1, DLX4, CMIP, RPUSD1, KCNC3, UBL5, LRIG2, ZDHHC8, SULT1B1, ARC, SELENON, TOB1, PLEKHN1, RSPRY1, NADK2, TTC34, GPSM1, SH2D3A, PROSER1, CCN2, CYP51A1, FAM47E, HSD3B7, JMJD7, ZNF391, SLC35E4, EIF4A1, KATNB1, GLMN, AVEN, C9orf72, GYS1, PROSER3, CREBBP, TOMM7, GPR179, GGPS1, ZNF189, UBE2B, FBXL2, VAC14, FCHO1, COX6C, PRR7, GATA2, PURA, CCDC127, UBC, HHLA1, DENND2B, RTN4IP1, AKIRIN2, SLC44A5, TRAPPC5, ZNF14, ATF4, CYB5R3, GBF1, SGTA, CEPT1, ZC3H12A, PXN, BSG, MSANTD1, NAPSA, ZNF417, TFAP2A, TLE2, ZMAT5, FRAT1, GDF15, LINGO1, CCNG2, RAD52, ATXN2L, TCF7, EMC2, CBARP, RPS12, DBNDD1, HOXB9, TRPC1, PLEKHG2, INSL3, CLHC1, KLF10, C18orf54, FBXL16, NOTCH1, ZFP37, ACTMAP, SLC8A2, CITED4, CHPF2, RAVER1, CSNK1G2, MAGED1, NSMCE1, NUP43, UBE2K, WDR89, MFSD8, ZNF84, BICRA, RAB3IL1, LDAF1, ZNF519, FARSA, NFIC, ARHGEF10, SOCS3, OTUB1, WWOX, ZFPM1, LYG1, TICAM1, RND1, CTSD, YDJC, DEPP1, METTL4, ABCB10, KATNBL1, EDC4, DOT1L, NMNAT1, CAPN15, COX7B, SS18L2, LY6E, HYLS1, HCFC1, GPC1, SOCS1, ZNF12, B3GALNT1, RIN3, RDH16, KBTBD7, FOXH1, CLEC18A, RALGDS, APAF1, WBP11, EHD2, CRTC1, NACC1, UBALD1, MNT, CBX4, INTS1, PTAR1, SLC60A2, ZFYVE16, FAM222B, EFNB1, PFN1, GNRH1, RPL39, S100A2, NAT16, WHRN, FOXP4, PORCN, ZNF789, LSM5, ADPRHL1, MED7, RNASEH1, TNS4, ATP5PO, TEDC2, SGO2, PLBD2, ZNF580, HECTD3, G6PC3, CABIN1, SMIM8, CENPH, TNFSF12, RUNX3, ZNF180, TSPAN18, OBI1, WFS1, RHBDD2, NHLRC3, TRIM8, FBXO30, PAF1, BCL9L, ABL1, BRSK2, PANK2, SNX16, PQBP1, POMGNT2, KRTAP2-1, TRMT13, RTL8A, KANTR, MBOAT7, SRP14, VAMP4, NKIRAS2, GUCY1A2, BCL9, BEAN1, ECHDC1, PPP1R15A, SLX1B, TRABD, SRCAP, SIRPB1, DCUN1D4, ATXN7L2, ETV4, PCMTD1, LIPE, BCAR1, SMCO2, AP5M1, FOXL2NB, CHAC1, ZNF566, SLC7A11, SACK1H, PTCH2, MEF2D, AMOTL2, CETN3, MAP1S, DCP2, DEPDC1, JUN, NFIX, CLPTM1, ZNF273, SH2D2A, TMEM126B, RPS3A, BBLN, SIRAL2, ZNF777, POM121C, SGK1, FXYD5, EIF5AL1, IMPA1, SRRM1, EGR1, TASP1, CCDC102A, LTBP3, AKAP7, RNPS1, GGA3, DUS3L, NGFR, C2orf76, C6orf163, YBX3, ATAD5, ZNF441, FTH1, RTN4RL1, SUV39H1, SLX1A, MN1, NOC4L, FIBCD1, NECTIN2, CEP170B, CST3, ZNF628, CCDC120, MAPK1IP1L, BCKDK, VEGFB, CLPP, APLP1, NOC3L, HIVEP3, UBE2S, FGF5, ANKHD1, TMC8, PEMT, CYP39A1, CYSRT1, HMGA1, ZC3HAV1L, BANF1, APH1B, DEPDC4, EHD1, ZNF780B, MUC1, RNF126, EFNA2, PLPPR2, ASIC3, BHLHA15, ZNF599, ZFAND2A, IER3, NCOA6, LGALS3BP, SBK1, TRAF7, TRIM23, VBP1, RBBP8NL, PPDPF, POM121, PACS1, ABCD1, GRN, NDOR1, DCPH1, GATAD2A, PPP1CB, NR1D1, RTBDN, SNAPC1, CARM1, ADGRL1, SIGMAR1, CCDC146, GMIP, CNKSR1, HTR6, FSCN1, RPS10, FNTA, GCA, PAX2, SBNO2, PKMYT1, FLYWCH2, RNF166, FSD1L, ITPK1, SNX10, S100A11, ST6GALNAC4, ZNF227, UBAP2L, FSIP2, LRFN3, MIEN1, DNAJC30, SLC19A1, UBA7, ZNF296, EDEM1, ANKRD49, SEMA3E, CDC42EP1, FOXD4L1, IRX4, SEZ6L2, TCEANC, ATP23, ZMIZ1, CHPT1, YAE1, MDFI, SRP9, CTXN1, PRKAA2, RWDD3, UNC5B, C1orf50, KITLG, EDRF1, PML, ZNF283, SORBS3, OTX1, PHF21A, POU2F2, PDLIM7, DENND1A, ELF5, NOS3, IDUA, TRIM62, H1-0, FLNC, LRFN1, NXPH4, ZFC3H1, NPIPB4, DNAAF3, NPIPB5, BET1, NBEAL1, H2BC17, SCNN1D, GIN1, MOSPD3, RAB3A, LRRN2, GIT1, C11orf24, PDE4A, ADRM1, RAB1B, LYPD3, FAM117A, MTSS2, SF3A1, SSBP3, WASF1, MGAT5B, COA6, DHFR2, ALOXE3, RTN4RL2, RBM15B, ABCA2, ZNF30, TNPO1, ZNF598, DNAJC19, TSPYL2, SYN2, SEPTIN1, EMX1, CLU, DPM2, NUP214, ZFP36L2, NR4A3, PRSS8, SIX5, MT2A, SMN1, ATP5MK, WBP1, U2AF1L4, SEPSECS, TLE3, MUC12, ZNF408, NTSR1, CORIN, HSPG2, AP2A1, RIN1, AVIL, CATSPERB, HSD11B2, CHERP, NPIPB12, NSMCE2, GORASP2, MYBL2, SF3B4, GRAMD1A, TP53I11, EED, NPIPA8, LSMEM1, PRSS22, IRS2, HIKESHI, RSPO1, NHEJ1, ZBED8, LIMS2, DYNC2H1, EEFSEC, SELENOM, PPP2R3B, NINJ1, LEPR, NICOL1, TMEM177, SRRT, SNAPC4, ZMYM1, UBE3D, ARL14EPL, YIPF4, MED15, SOX8, SLC7A5, ALG10, TMEM161B, RPL9, NFKBIA, NPRL3, MYD88, ZBTB17, CDK16, PPP1R3F, TAS2R4, COX7A2, C5orf34, RPL31, PIGF, SCYL1, KLF11, ROBO3, ZNF182, PLXNB2, SCMH1, SH3BP1, ZNF319, GEMIN2, LTBR, TTLL1, S100A13, SERINC2, SPRED2, NR4A2, TRAPPC2, ERH, VPS26A, RPL36A, GAR1, BBS12, FOXJ2, GSK3A, KLHL28, PRRT2, TUBD1, USPL1, TRAF4, GAA, PHRF1, TEFM, CCDC62, BRF2, DEDD2, IMPDH1, COX7C, MSX2, RPS6KA5, GTF2H2, CLEC11A, MRPL53, FBLN7, PIM3, CLK4, DNAJC4, KCND1, LIG4, SIX3, SLC2A4RG, LSR, AHDC1, IFI27L2, MAP7D1, CAPN5, ZC3H3, HNRNPUL1, MFAP3, ZNF711, FRZB, SHISA5, MMP25, ZFP36L1, MDC1, PAQR4, CNN2, ZNF548, ZBTB37, PPP1R3B, HID1, CSRNP1, GOLT1B, SCAF4, ZNF396, MAPK8IP3, TFR2, MRPS2, CAMTA2, SYVN1, EXTL2, KCTD7, SLC45A1, ZBTB7A, CHAMP1, RAI1, CLDN3, ALG10B, MKI67, TMEM45A, B4GALNT1, MAP3K8, FBXO42, SPOPL, GRINA, FGFRL1, ZNF250, EID2, SP110, GXYLT1, IMPG2, CCDC159, PRR36, IKZF4, FASTKD2, RBM12B, EMC6, TMEM256, CCN1, DTX2, NIPSNAP3A, GRID1, RAC3, NCK2, DPP9, MUC20, HOXA7, MAP4, CRAT, PBK, NAA60, CRBN, ZNF384, RAC2, ARHGAP1, FOSB, IER2, NSMF, CEP295, MCAM, ARHGAP33, ARHGDIB, ATN1, TMEM59L, DLGAP4, GRIN2D, LIAS, SMIM10L2B, HECTD2, PHKG1, JUP, PILRB, TMUB1, CFAP69, BIVM, CLK1, ZBED3, THAP9, TBC1D32, TUBB2A, SLC25A23, BTBD2, LRRC24, TMEM186, GLIS2, SLC25A22, FGF19, TMEM201, ZNF213, ABCB6, MRTFA, NKD2, PLAG1, FAM110A, ACTN4, PANX2, DBN1, GNG13, ZNF397, ZFP14, SAMD14, PLEC, ZNF768, EPN1, DUSP7, RANBP17, KBTBD3, GSTA4, DLX2, TNRC18, SNRPD2, WDR62, RNF26, HCN4, SIPA1L3, RPS26, CCDC154, MRPL4, SHANK1, SULT1A2, SLC9A4, ABHD3, ZMYM6, PRMT2IP, TULP3, FOS, CIC, KDELR1, TP53INP2, WDR5B, GLS, MRPL12, MED25, SKIDA1, DMAC2, C21orf91, EPHA2, CD55, RPL34, PRRT1, KRTAP2-3, SMPD4, ADGRV1, TPP1, RERE, ACVR1C, HBEGF, COL18A1, MSX1, CCNK, RPL28, TUBA1C, IDH3G, FGF18, RGMA, TAS2R3, GASK1A, MED19, RECK, RNF227, SHISA9, DXO, CEP43, PIP5K1C, UBALD2, JUNB, ODR4, EGR3, FASN, NHLRC2, RDH14, PVR, DUSP8, TMEM63B, ZNF469, RNASEK, DNAL1, FAM222A, CHPF, LRRK1, RAB11B, BAG3, PPP1R13L, CAMK2N1, PCDHGA10, SMIM1, ACTB, MLF2, KCNJ15, R3HCC1L, ATM, MED16, HMOX1, XPA, FRAT2, GTPBP10, MYADM, EPN3, SUSD2, UQCRQ, TMEM115, P4HA3, CBFA2T3, MRPL37, MAT2B, HSF1, HSD11B1L, SLC30A3, CLCNKB, TIMM10B, TESK1, PPRC1, BBS10, FMO4, ZDHHC21, NHSL1, TSKU, ATP5F1E, ZNF525, ITGB4, RRBP1, PCDH1, COL6A2, ASAP1, S1PR5, HIBCH, CTF1, RHOF, NAPEPLD, COL27A1, BAHCC1, MFSD11, ARL6, CCDC66, CNGA1, MIDN, GPN3, TMT1B, ATF6B, MAGOHB, FANCL, SMN2, MSI1, KIN, RNF44, CPLANE2, ZNF17, CSAG1, CLEC18B, COL1A1, BAG6, ERF, ADORA2A, PDIK1L, UBTD1, LHX2, REEP6, BRD2, B3GNT7, IGF2, WNT7B, SLC25A30, HELB, TFG, NOPCHAP1, TCF7L2, SHISA4, ARHGDIA, APC2, CDKN2A, FBLN5, RAD23A, NUMBL, PCSK4, ARHGAP17, ZBTB45, ADM2, TMEM52, PITPNM1, TRIM13, ZNF234, SESN2, IFT80, SLC35F5, TUBA1B, PLP2, HOXC9, LSM11, KRTAP2-2, SYNGR3, ABHD11, PRRC2A, GPSM3, CABP1, SPDYA, PRDM16, GPR3, LOC122526780, CKMT1B, MISFA, CCDC71, PER1, NOL12, CCDC28A, ZNF749, RNF223, TAPBP, PTPN18, C1orf35, ZNF362, BRD4, TMEM236, RRM2B, MUC3A, PPM1K, SLX4, ARL2, EIF4G1, PPAN, PARP15, GFY, CC2D1A, KLK8, CDK5R2, WDCP, HOXC6, RHBDF2, TIMM44, H2AX, LOC389831, RARA, CD226, MAP2K3, DYNLRB1, SLC67A2, NFATC1, PEX11A, TMEM51, KLK10, HEMK2, NCOR2, DMTN, ZMIZ2, SLFNL1, LMF2, ID3, MLLT1, ZNF865, TAF6, PRR12, SAMD4B, FLNA, TMSB15A, PEDS1, HCFC1R1, KCNQ4, CNEP1R1, CAMSAP3, ARRDC3, RNF146, RPRD2, FAM161A, FAM131C, RELA, ELFN1, TTLL12, ABTB2, IQSEC1, TGFB1I1, SMPDL3B, UPK1A, CKLF, CNFN, ZSWIM1, ALKBH8, TONSL, MLST8, DMAC2L, ENTREP3, NHSL3, BNIPL, SCN3B, BET1L, LYSMD1, TENT5C, RHOB, BOP1, LGALS9, LIAT1, RTN4R, KCNF1, MEX3B, ZNF594, RAB5C, KHSRP, MMEL1, TMA7, KDM6B, TROAP, ATG4C, SRRM2, PLK1, HMG20B, FBRSL1, ZNF780A, SNRPA, AVPI1, PTBP1, KLC2, MRPL46, TAX1BP3, RNF208, TXK, ARAF, LENG8, TMEM11, TNS2, ZGLP1, TP73, ZNF573, PPP1R3E, IL10RA, NDUFV2, FPGT, XRCC1, GNG7, RNF113A, MTERF2, ZNF248, ZNF467, TUBA4A, TTC14, CASD1, ZNHIT2, AKT1S1, DUSP2, MAMLD1, GADD45B, YY2, WNK2, ABCA5, FLYWCH1, SPTSSA, LMNTD2, RTL8C, PRIMPOL, BCL3, ZNF616, SETD1A, PIAS4, CSTB, NR4A1, ADAMTS4, TMEM267, CLCF1, ZNF302, CASKIN1, VWA5B2, NAPRT, MEN1, CCM2L, PLK2, AMY2B, OLFML2B, VAMP2, SNAI1, CCDC124, DDX60, CEBPD, TSTD1, FCF1, SHB, WDR72, FOXRED2, IFITM2, REXO1, LINS1, RBPMS2, MGRN1, SCOC, JUND, CLIP3
